Paper: PMC12595790
Source: Rummagene, which extracts columns of genes from supplementary tables. Genes are given as human symbols even where the study used another organism, and not in the table's order.

Column: 12864_2025_Article_12179.nxml-Table_2-Sample; 12864_2025_Article_12179.nxml-Table_3-Sample
Genes (5): MAP1LC3A, DNAL1, RB1CC1, HTATIP2, RBMS1
